Paper: PMC12857056
Gene lists read by software from the paper's tables and supplementary files (Rummagene). Names were converted to human gene symbols, whatever the organism studied; row order is not kept.

Column: fmed-12-1702293.nxml-Table_2-Inflammatory_factor; Table_1.DOCX-0-Inflammatory_factor
Genes (5): IL10, IL2, IL4, IL5, IL6
